Gene lists read by software from the paper's tables and supplementary files (Rummagene). Names were converted to human gene symbols, whatever the organism studied; row order is not kept.

Genes (640): AARD ABCB11 ABHD1 ACADS ACP2 ADAM18 ADAM2 ADAMTS19 ADCY5 ADRA2A AEBP1 AGBL2 AGBL5 AGMO AHNAK AHSG AK3 AK4 AKIP1 AMBRA1 ANAPC15 ANAPC5 ANGEL2 ANXA5 APOC1 APOC2 APOC4 APOE ARAP1 ARFGAP2 ARHGAP1 ARHGEF17 ARRDC4 ARSK ASCL1 ASCL3 ASRGL1 ATG13 ATG16L2 ATRAID B3GAT3 B3GNT4 BABAM2 BBIP1 BBS5 BBS7 BCAM BCL3 BCL7A BEST1 BKGD BLOC1S3 BLOC1S5 BLVRA BMP6 BSCL2 C11orf16 C12orf42 C12orf43 C1QTNF4 C2CD4A C2CD4B C3orf70 CABP1 CAD CAGE1 CALM1 CALM3 CAMK2B CAMKK2 CAMKMT CAST CBLC CCDC121 CCDC14 CCDC61 CCDC8 CCDC86 CCM2 CCNA2 CD5 CD6 CD93 CDC37L1 CDC42SE2 CDKAL1 CDKN2A CDKN2B CDX2 CEACAM16 CEACAM19 CELF1 CENPA CENPF CEP295 CERS6 CFAP210 CFAP251 CGREF1 CHPT1 CHRM4 CHSY3 CIB4 CIMIP2C CKAP5 CKM CLASRP CLDN11 CLDN23 CLIP1 CLPB CLPTM1 COA1 COBL COQ5 CPSF7 CREB3L1 CRYGS CSKMT CST11 CST8 CST9L CSTL1 CSTPP1 CYB561A3 CYB5R2 DACT3 DAGLA DBNL DDB1 DDB2 DDC DDX56 DEFB108B DENND2B DENND5A DEUP1 DGKB DGKG DGKZ DHRS9 DIABLO DMPK DMRT1 DMRT2 DMRT3 DMRTA1 DMWD DNAJB11 DNAJC5G DNAJC6 DOCK8 DPYSL5 DRAM1 DSP DTX3L DUSP5 E2F3 EEF1E1 EEF1G EFCAB11 EHHADH EIF2B4 EIF3F EIF3H EIF4A2 EIF5A2 ELL2 EMILIN1 EML2 EML3 EML5 ERAP1 ERAP2 ERCC1 ERCC2 ERI1 ETV5 EXOC3L2 EXOSC9 EXT1 F13A1 F2 FADS1 FADS2 FADS3 FAM162A FAM168A FAM180B FAM81B FASTKD1 FASTKD4 FAT3 FBXO46 FCHSD2 FEN1 FETUB FIGNL1 FLT1 FLT3 FNBP4 FNDC4 FOLR1 FOLR2 FOLR3 FOSB FOSL2 FOXA2 FOXA3 FOXD4 FOXN3 FTH1 G6PC2 GADL1 GANAB GCK GCKR GEMIN7 GINS4 GIPR GLIS3 GLRX GNG3 GNG8 GNPTAB GOLGA7 GPAM GPAT4 GPN1 GPR150 GPR160 GPR4 GRB10 GSX1 GTF3A GTF3C2 GZF1 H2AZ2 HACD2 HARBI1 HECW1 HIF3A HINT1 HNF1A HNRNPUL2 HPD HRG HSPBAP1 ID4 IDO1 IDO2 IFNA1 IFNA10 IFNA13 IFNA14 IFNA16 IFNA17 IFNA2 IFNA21 IFNA4 IFNA5 IFNA6 IFNA7 IFNA8 IFNE IFNW1 IFT172 IGF1 IGF1R IGF2BP2 IGFL1 IGFL2 IGFL3 IGFL4 IKZF1 IL18BP IL31 INCENP INPPL1 INSL4 INSL6 INTS5 IRF2BP1 JAK1 JAK2 KALRN KANK1 KBTBD4 KCNK13 KCNK3 KDM2B KHK KLC3 KLHL23 KLHL41 KLHL9 KNG1 KPNA1 KRTCAP3 LACTB LAMTOR1 LBHD1 LEPR LEPROT LIPH LIX1 LMO1 LNPEP LNX2 LRP2 LRP4 LRPPRC LRRC10B LRRC28 LRRC43 LRRN4CL LRTOMT LY86 LYRM7 MAD2L1 MADD MAP3K13 MAPRE3 MARK4 MBOAT1 MCTP1 MDK MED17 MED30 MEF2A MEIOSIN MEOX2 METTL5 MFHAS1 MINAR2 MIX23 MLEC MLXIP MORN3 MPV17 MRPL33 MRPS24 MSRA MTA2 MTAP MTCH2 MTIF3 MTNR1B MTUS2 MXI1 MYBPC1 MYBPC3 MYL7 MYLK MYO1G MYPOP MYRF NACAD NANOS2 NAPB NDNF NDUFS3 NECTIN2 NKPD1 NLRP10 NOSTRIN NOVA2 NPC1L1 NR1H3 NRBP1 NRDE2 NRIP3 NUDCD3 NUMA1 NUP160 NUP37 NXF1 NXT1 OASL OGDH OLFML1 OPA3 OR10A3 OR10A6 OR4B1 OR4S1 OR4X1 OR5P2 OR5P3 OST4 OTOF P2RX4 P2RX7 P2RY2 P2RY6 PACSIN3 PAH PAN3 PARP14 PARP15 PARP9 PARPBP PAX1 PCSK1 PDCD4 PDE2A PDE4B PDIA5 PDX1 PGA3 PGA4 PGA5 PGAM2 PGLYRP1 PGPEP1L PHC3 PHOSPHO2 PHOX2A PLB1 PLD1 PLEKHB1 PLPP6 PMCH PNMA8A PNMA8B POLD2 POLM POLR1D POLR1G POLR2G POMP POP5 PPFIBP2 PPIA PPIG PPM1B PPM1G PPM1N PPP1CB PPP1R13L PPP1R37 PPP1R3B PPP5C PRDM5 PREB PREPL PRKCE PRKCI PRKD2 PROX1 PRPF19 PRR30 PSMC1 PSMC3 PSMD9 PTGDR2 PTGIR PTPMT1 PTPN14 PTPRJ PURB QPCTL QRFPR RAB3IL1 RAB6A RAD21 RAMP3 RAPGEF6 RAPSN RASL11A RAVER2 RBKS RBM20 RBMS3 RCL1 RELB RELT RFC4 RFESD RFX3 RHOBTB3 RHOF RIC3 RIOK1 RIOK2 RNF10 RNF121 RNF34 ROM1 ROPN1 RORA RPL21 RPL22L1 RPL27A RPS27L RPS6KC1 RREB1 RSPH6A RTN2 SAXO4 SCGB1A1 SCGB1D1 SCGB1D2 SCGB1D4 SCGB2A1 SCGB2A2 SCUBE2 SDHAF2 SEC22A SEMA5B SENP2 SETD1B SFRP1 SGIP1 SHOC2 SIX2 SIX3 SIX5 SKIC3 SKIL SLC15A3 SLC1A1 SLC2A2 SLC30A3 SLC30A8 SLC35F6 SLC36A4 SLC39A13 SLC3A1 SLC46A3 SLC49A4 SLC4A1AP SLC5A6 SLC7A14 SMC3 SMCO4 SMIM43 SMNDC1 SMYD2 SNRNP48 SNRPD2 SNX17 SOX4 SPATA31H1 SPATA6L SPATA9 SPC25 SPDYE1 SPI1 SPIC SPMIP7 SPPL3 SRBD1 SSB SSR1 SSTR4 STARD10 STK17A STK33 STK39 SUPT7L SYCP3 SYMPK SYNM SYT7 SYT9 TAF1D TAF6L TBCCD1 TCF23 TCIM TDP1 TGFBR2 THBD TKFC TLN2 TMED4 TMEM109 TMEM120B TMEM132A TMEM138 TMEM179B TMEM212 TMEM214 TMEM216 TMEM223 TMEM258 TMEM41A TMEM9B TNIK TNIP3 TNKS TOMM40 TPM1 TRA2B TRAPPC6A TRIM54 TRIM66 TRPC3 TTC23 TTC7B TTC8 TTC9C TUB TUT1 TXNDC5 UBE2D4 UBR3 UBXN1 UCN UNC119B UQCC3 URAD URGCP USP12 UTP23 VASH2 VASP VPS13C VPS33A VPS37C VPS8 VSTM5 VWC2 VWCE WASHC3 WDR5B YKT6 ZBTB3 ZC3H14 ZCCHC8 ZMAT4 ZMIZ2 ZNF296 ZNF408 ZNF512 ZNF513 ZNG1A ZP1 ZPBP
Column: supp_gr.212720.116_Supplemental_Table_S12.xlsx-Fasting_Glusose_Genes-Associated_Gene_Name
Caption: Supplemental Material

Genes (22): AKAP6 ARHGEF7 BLTP3A CHL1 CLSTN2 GCKR GRHL3 IGF1 IRS1 LYPLAL1 PDGFC PEPD PPP1R3B PTCHD3 SFMBT2 SLC22A23 SPAG16 SPRY2 SULF1 SYN2 TCF7L2 TUBA3C
Column: supp_gr.212720.116_Supplemental_Table_S12.xlsx-Fasting_insulin_GWAS_SNPs_Used-REPORTED_GENE_S
Caption: Supplemental Material

Genes (374): ABHD1 ABI1 ACBD5 ACSL5 ACTBL2 AGBL5 AKAP13 AKAP3 AKAP6 ANKRD10 ANKRD26 ANKRD27 ANKRD55 ANKS1A APBB1IP ARHGAP5 ARHGEF7 ARMC12 ASAP3 ASCL1 ASIC5 ATG7 ATP5F1C ATRAID BABAM2 BLTP3A BPHL BPNT1 C12orf42 C8orf34 CAD CAND2 CARS2 CASP6 CASP7 CCDC121 CCDC122 CCND2 CEBPA CEBPG CENPA CEP89 CFI CGREF1 CHL1 CHPT1 CHST8 CIB4 CIMIP2C CLDN23 CLEC16A CLIC4 CLPS CLPSL1 CLPSL2 CLSTN2 CNR2 COBLL1 COL25A1 COL4A1 COL4A2 COL4A3 COL4A4 CPPED1 CRACR2A CSRNP3 CTSO DCLRE1A DDX4 DEF6 DIMT1 DNAJC5G DPY19L3 DPYSL5 DRAM1 DTD1 DYRK4 DZANK1 E2F2 ECI2 EGF EIF2B4 ELOA ELOVL6 EMILIN1 ENOX1 ENPEP EPRS1 ERI1 FAAP24 FAM217A FAM50B FANCE FBH1 FERRY3 FGF23 FGF6 FIGN FKBP4 FKBP5 FNDC4 FOSL2 FOXM1 FUCA1 GALE GALNT8 GAR1 GARRE1 GCKR GLRB GNPTAB GPALPP1 GPAM GPATCH1 GPBP1 GPI GPN1 GRB14 GRHL3 GRIA2 GRM4 GSPT1 GTF2F2 GTF3C2 GUCY1B1 HABP2 HMGA1 HMGCL HNRNPR HRH1 IARS2 ID3 IFNLR1 IFT172 IGF1 IKZF2 IL15RA IL22RA1 IL2RA IL31RA IL6ST ILRUN ING1 IPO11 IQSEC1 IRS1 ITFG2 ITIH2 ITIH5 KAT14 KCNK3 KCTD15 KHK KIF2A KIN KLHL25 KRTCAP3 LACC1 LHFPL5 LITAF LOC400499 LRIT3 LRP3 LRRC70 LSM14A LYPLA2 LYPLAL1 MAP3K1 MAPRE3 MASTL MCUB MFHAS1 MGME1 MIER3 MKRN2 MKRN2OS MKX MPHOSPH8 MPP7 MPV17 MRPL33 MSRA MYBPC1 MYLK4 MYOM3 NAXD NCMAP NCOA2 NDFIP2 NDUFA9 NHLRC2 NIPAL3 NMNAT3 NPAS3 NPIPB2 NQO2 NRAP NRBP1 NRG3 NRIP2 NUBPL NUDT19 NUFIP1 NUP37 NYAP2 ODAD2 OST4 OTOF OVOL2 PACSIN1 PAH PARP11 PARPBP PDCD2L PDCD5 PDE8A PDGFC PDSS1 PEPD PET117 PFKFB3 PITHD1 PITX2 PLA2G12A PLB1 PLEKHS1 PMCH PNRC2 POLR3F PPARD PPARG PPM1G PPP1R3B PRDM14 PREB PRKCQ PRM1 PRM2 PRM3 PRMT8 PRP4K PRR30 PSMG4 PSPC1 PTCHD3 PXDC1 PXYLP1 RAB18 RAB20 RAB3GAP2 RAD51AP1 RAF1 RASA2 RBBP9 RBKS RBM17 RBM26 RBP1 RCAN3 RGS9BP RHBDD1 RHNO1 RHPN2 RIN2 RIPK1 RMI2 RPL10A RPL11 RPL32 RPS10 RRH RSL1D1 RSRP1 RUNX3 SCN2A SCN3A SCP2D1 SCUBE3 SEC23B SEC24B SERP2 SERPINB1 SERPINB6 SERPINB9 SETD9 SFMBT2 SHISA9 SLC22A23 SLC24A3 SLC25A36 SLC30A10 SLC30A3 SLC35F6 SLC38A11 SLC38A9 SLC4A1AP SLC5A6 SLC7A10 SLC7A9 SLCO5A1 SMIM2 SMIM26 SMIM29 SNN SNRPC SNX17 SNX29 SNX5 SOCS1 SOX1 SPAG16 SPATA31H1 SPDEF SPIC SPRY2 SPSB4 SRPK1 SRRM1 SRSF10 STPG1 SULF1 SUPT7L SYCP3 SYF2 TAF11 TAF3 TAMM41 TCEA3 TCF23 TCF7L2 TCP11 TDO2 TDRD12 TEAD3 TEAD4 TECTB TENM3 TEX29 TIGAR TIMP4 TMEM214 TMEM40 TNFRSF17 TNKS TNP2 TPTE2 TRAM1 TRIM42 TRIM54 TSC22D1 TSEN2 TSPAN9 TUBA3C TUBB2A TUBB2B TULP1 TULP3 TXNDC11 UCN VGLL4 VTI1A VWC2L WASHC3 WDR88 WRNIP1 YME1L1 ZBTB38 ZC3H7A ZDHHC6 ZNF133 ZNF436 ZNF512 ZNF513 ZNF76
Column: supp_gr.212720.116_Supplemental_Table_S12.xlsx-Fasting_insulin_Genes-Unnamed_0
Caption: Supplemental Material

Genes (372): ABHD1 ABI1 ACBD5 ACSL5 ACTBL2 AGBL1 AGBL5 AKAP13 AKAP3 AKAP6 ANKRD10 ANKRD26 ANKRD27 ANKRD55 ANKS1A APBB1IP ARHGAP5 ARHGEF7 ARMC12 ASAP3 ASCL1 ASIC5 ATG7 ATP5F1C ATRAID BABAM2 BLTP3A BPHL BPNT1 C12orf42 C8orf34 CAD CAND2 CARS2 CASP6 CASP7 CCDC121 CCDC122 CCND2 CEBPA CEBPG CENPA CEP89 CFI CGREF1 CHL1 CHPT1 CHST8 CIB4 CIMIP2C CLDN23 CLEC16A CLIC4 CLPS CLPSL1 CLPSL2 CLSTN2 CNR2 COBLL1 COL25A1 COL4A1 COL4A2 COL4A3 COL4A4 CPPED1 CRACR2A CSRNP3 CTSO DCLRE1A DDX4 DEF6 DIMT1 DNAJC5G DPY19L3 DPYSL5 DRAM1 DTD1 DYRK4 DZANK1 E2F2 ECI2 EGF EIF2B4 ELOA ELOVL6 EMILIN1 ENOX1 ENPEP EPRS1 ERI1 FAAP24 FAM217A FAM50B FANCE FBH1 FERRY3 FGF23 FGF6 FIGN FKBP4 FKBP5 FNDC4 FOSL2 FOXM1 FUCA1 GALE GALNT8 GAR1 GARRE1 GCKR GLRB GNPTAB GPALPP1 GPAM GPATCH1 GPBP1 GPI GPN1 GRB14 GRHL3 GRIA2 GRM4 GSPT1 GTF2F2 GTF3C2 GUCY1B1 HABP2 HMGA1 HMGCL HNRNPR HRH1 IARS2 ID3 IFNLR1 IFT172 IGF1 IKZF2 IL15RA IL22RA1 IL2RA IL31RA IL6ST ILRUN ING1 IPO11 IQSEC1 IRS1 ITFG2 ITIH2 ITIH5 KCNK3 KCTD15 KHK KIF2A KIN KLHL25 KRTCAP3 LACC1 LHFPL5 LITAF LRIT3 LRP3 LRRC70 LSM14A LYPLA2 LYPLAL1 MAP3K1 MAPRE3 MASTL MCUB MFHAS1 MGME1 MIER3 MKRN2 MKRN2OS MKX MPHOSPH8 MPP7 MPV17 MRPL33 MSRA MYBPC1 MYLK4 MYOM3 NAXD NCMAP NCOA2 NDFIP2 NDUFA9 NHLRC2 NIPAL3 NMNAT3 NPAS3 NQO2 NRAP NRBP1 NRG3 NRIP2 NUBPL NUDT19 NUFIP1 NUP37 NYAP2 ODAD2 OST4 OTOF OVOL2 PACSIN1 PAH PARP11 PARPBP PDCD2L PDCD5 PDE8A PDGFC PDSS1 PEPD PET117 PFKFB3 PITHD1 PITX2 PLA2G12A PLB1 PLEKHS1 PMCH PNRC2 POLR3F PPARD PPARG PPM1G PPP1R3B PRDM14 PREB PRKCQ PRM1 PRM2 PRM3 PRMT8 PRP4K PRR30 PSMG4 PSPC1 PTCHD3 PXDC1 PXYLP1 RAB18 RAB20 RAB3GAP2 RAD51AP1 RAF1 RASA2 RBBP9 RBKS RBM17 RBM26 RBP1 RCAN3 RGS9BP RHBDD1 RHNO1 RHPN2 RIN2 RIPK1 RMI2 RPL10A RPL11 RPL32 RPS10 RRH RSL1D1 RSRP1 RUNX3 SCN2A SCN3A SCP2D1 SCUBE3 SEC23B SEC24B SERP2 SERPINB1 SERPINB6 SERPINB9 SETD9 SFMBT2 SHISA9 SLC22A23 SLC24A3 SLC25A36 SLC30A10 SLC30A3 SLC35F6 SLC38A11 SLC38A9 SLC4A1AP SLC5A6 SLC7A10 SLC7A9 SLCO5A1 SMIM2 SMIM26 SMIM29 SNN SNRPC SNX17 SNX29 SNX5 SOCS1 SOX1 SPAG16 SPATA31H1 SPDEF SPIC SPRY2 SPSB4 SRPK1 SRRM1 SRSF10 STPG1 SULF1 SUPT7L SYCP3 SYF2 TAF11 TAF3 TAMM41 TCEA3 TCF23 TCF7L2 TCP11 TDO2 TDRD12 TEAD3 TEAD4 TECTB TENM3 TEX29 TIGAR TIMP4 TMEM214 TMEM40 TNFRSF17 TNKS TNP2 TPTE2 TRAM1 TRIM42 TRIM54 TSC22D1 TSEN2 TSPAN9 TUBA3C TUBB2A TUBB2B TULP1 TULP3 TXNDC11 UCN VGLL4 VTI1A VWC2L WASHC3 WDR88 WRNIP1 YME1L1 ZBTB38 ZC3H7A ZDHHC6 ZNF133 ZNF436 ZNF512 ZNF513 ZNF76
Column: supp_gr.212720.116_Supplemental_Table_S12.xlsx-Fasting_insulin_Genes-Associated_Gene_Name
Caption: Supplemental Material

Genes (8): ARAP1 LARP6 MADD PCSK1 SGSM2 SLC30A8 SNX7 TCF7L2
Column: supp_gr.212720.116_Supplemental_Table_S12.xlsx-Proinsulin_GWAS_SNPs_Used-REPORTED_GENE_S
Caption: Supplemental Material

Genes (5): ARAP1 MADD SGSM2 SNX7 TCF7L2
Column: supp_gr.212720.116_Supplemental_Table_S12.xlsx-Proinsulin_GWAS_SNPs_Used-MAPPED_GENE
Caption: Supplemental Material

Genes (151): AARD ACP2 ACSL5 AGBL2 AMBRA1 ANAPC15 ARAP1 ARFGAP2 ARHGAP1 ARHGEF17 ARSK ATG13 ATG16L2 C1QTNF4 C2CD4A C2CD4B CASP7 CAST CELF1 CHRM4 CKAP5 CLPB CLUH CREB3L1 CRK CSTPP1 DCLRE1A DDB2 DEFB108B DGKZ DPH1 DPYD EIF3H ELL2 ERAP1 ERAP2 EXT1 F2 FAM168A FAM180B FAM81B FCHSD2 FNBP4 FOLR1 FOLR2 FOLR3 FRRS1 GLRX GPAM GPR150 HABP2 HARBI1 HIC1 IL18BP INPP5K INPPL1 KBTBD4 LAMTOR1 LARP6 LIX1 LNPEP LRP4 LRRC49 LRRC51 MADD MDK MED30 METTL16 MNT MTCH2 MYBPC3 MYO1C NDUFS3 NHLRC2 NR1H3 NRAP NUMA1 NUP160 OR1A1 OR1A2 OR1D2 OR1D5 OR1G1 OR3A1 OR3A2 OR4B1 OR4X1 OVCA2 P2RY2 P2RY6 PACSIN3 PAFAH1B1 PALMD PCSK1 PDE2A PHOX2A PITPNA PLEKHB1 PLEKHS1 PLPPR4 PLPPR5 PRPF8 PSMC3 PTPMT1 PTPRJ RAB6A RAD21 RAP1GAP2 RAPSN RELT RFESD RHOBTB3 RILP RIOK2 RNF121 RORA RPA1 RTN4RL1 SCARF1 SERPINF1 SERPINF2 SGSM2 SKIC3 SLC30A8 SLC39A13 SLC43A2 SMG6 SMYD4 SNX7 SPATA9 SPI1 SRR STARD10 TCF7L2 TECTB THAP10 THSD4 TLCD2 TLE3 TLN2 TPM1 TSR1 UACA UTP23 VPS13C VTI1A WDR81 XNDC1N YWHAE ZDHHC6 ZNF408
Column: supp_gr.212720.116_Supplemental_Table_S12.xlsx-Proinsulin_Genes-Unnamed_0
Caption: Supplemental Material

Genes (150): AARD ACP2 ACSL5 AGBL2 AMBRA1 ANAPC15 ARAP1 ARFGAP2 ARHGAP1 ARHGEF17 ARSK ATG13 ATG16L2 C1QTNF4 C2CD4A C2CD4B CASP7 CAST CELF1 CHRM4 CKAP5 CLPB CLUH CREB3L1 CRK CSTPP1 DCLRE1A DDB2 DEFB108B DGKZ DPH1 DPYD EIF3H ELL2 ERAP1 ERAP2 EXT1 F2 FAM168A FAM180B FAM81B FCHSD2 FNBP4 FOLR1 FOLR2 FOLR3 FRRS1 GLRX GPAM GPR150 HABP2 HARBI1 HIC1 IL18BP INPP5K INPPL1 KBTBD4 LAMTOR1 LARP6 LIX1 LNPEP LRP4 LRRC49 LRTOMT MADD MDK MED30 METTL16 MNT MTCH2 MYBPC3 MYO1C NDUFS3 NHLRC2 NR1H3 NRAP NUMA1 NUP160 OR1A1 OR1A2 OR1D2 OR1D5 OR1G1 OR3A1 OR3A2 OR4B1 OR4X1 OVCA2 P2RY2 P2RY6 PACSIN3 PAFAH1B1 PALMD PCSK1 PDE2A PHOX2A PITPNA PLEKHB1 PLEKHS1 PLPPR4 PLPPR5 PRPF8 PSMC3 PTPMT1 PTPRJ RAB6A RAD21 RAP1GAP2 RAPSN RELT RFESD RHOBTB3 RILP RIOK2 RNF121 RORA RPA1 RTN4RL1 SCARF1 SERPINF1 SERPINF2 SGSM2 SKIC3 SLC30A8 SLC39A13 SLC43A2 SMG6 SMYD4 SNX7 SPATA9 SPI1 SRR STARD10 TCF7L2 TECTB THAP10 THSD4 TLCD2 TLE3 TLN2 TPM1 TSR1 UACA UTP23 VPS13C VTI1A WDR81 YWHAE ZDHHC6 ZNF408
Column: supp_gr.212720.116_Supplemental_Table_S12.xlsx-Proinsulin_Genes-Associated_Gene_Name
Caption: Supplemental Material

Genes (32): BACH2 C1QTNF6 CAPSL CD226 CENPW CLEC16A COBL CTLA4 CTSH CUX2 ERBB4 FCRL3 FOSL2 GLIS3 HLA-C IFIH1 IL10 IL27 INS LMO7 LPAR3 ORMDL3 PGM1 PRKCQ PTPN2 RASGRP1 RNLS SH2B3 TNFRSF11B TRIM31 TYK2 UBASH3A
Column: supp_gr.212720.116_Supplemental_Table_S12.xlsx-T1D_GWAS_SNPS_Used-REPORTED_GENE_S
Caption: Supplemental Material

Genes (1574): A2M A2ML1 ABCD1 ABCF1 ABCG1 ABHD16A ABHD4 ABI2 ACAD10 ACADS ACADVL ACAP1 ACIN1 ACKR5 ACSBG1 ACSM1 ACSM2A ACSM2B ACSM3 ACSM5 ACTA2 ACTN1 ADAD1 ADAMTS7 ADAT1 ADCY3 ADCY4 AFF3 AFF4 AFG2A AFG3L2 AGER AGPAT1 AGXT2 AIF1 AJUBA AK3 ALDH2 ALG6 ALK ALOX12 ALOX12B ALOX15B ALOXE3 AMPD1 ANAPC4 ANAPC5 ANAPC7 ANGPT4 ANGPTL6 ANGPTL8 ANKRD16 ANKRD2 ANKRD22 ANKRD34C ANKRD52 ANKRD54 ANKRD6 ANKRD62 ANKS4B ANO1 ANXA13 ANXA5 AP1B1 AP1G2 AP1M2 AP2S1 AP4B1 AP5M1 APOBR APOF APOL1 APOL2 APOL4 APOM ARHGAP35 ARHGAP4 ARHGEF11 ARHGEF15 ARL5C ARPC3 ASB13 ASCC2 ASCL2 ASGR1 ASGR2 ASXL1 ATAD1 ATAD2 ATAD2B ATAT1 ATF6B ATF7IP2 ATG4C ATG4D ATP1B2 ATP2A1 ATP2A2 ATP5F1B ATP6AP1 ATP6V1G2 ATXN2 ATXN2L AURKB AVPI1 AVPR1B AVPR2 B3GALT4 BABAM2 BACC1 BACH2 BAG6 BAIAP2L2 BAK1 BAZ2A BBC3 BBS12 BBS7 BCAP31 BCAR1 BCAS2 BCL10 BCL2L15 BCL2L2 BCL2L2-PABPN1 BCL6B BICDL1 BICRA BLOC1S1 BLTP1 BOLA2 BORCS6 BPIFA1 BPIFA2 BPIFA3 BPIFB1 BPIFB2 BPIFB3 BPIFB4 BPIFB6 BRAP BRCC3 BRD2 BRIX1 BRSK2 BTNL2 C10orf62 C11orf21 C12orf43 C14orf119 C14orf93 C19orf38 C1QTNF6 C1orf116 C1orf52 C2 C20orf144 C20orf202 C20orf203 C22orf23 C2CD2 C4A C4B C4BPA C4BPB C5AR1 C5AR2 C5orf15 C6orf120 C6orf136 C6orf15 C6orf47 C8orf76 CABP1 CABP7 CACHD1 CACNB1 CACNG2 CALM3 CALML3 CALML5 CAMKK2 CAPSL CARD10 CARF CARM1 CARMIL3 CARS1 CASC3 CASTOR1 CBFA2T2 CBS CBX3 CCDC102B CCDC121 CCDC157 CCDC159 CCDC177 CCDC198 CCDC42 CCDC60 CCDC61 CCDC63 CCDC8 CCDC9 CCHCR1 CCKAR CCM2L CCN1 CCN3 CCNA2 CCND1 CCNI2 CCP110 CCR7 CD19 CD1A CD1B CD1C CD1D CD1E CD226 CD28 CD46 CD55 CD5L CD63 CD68 CD69 CD81 CDC37 CDC37L1 CDC42EP1 CDC6 CDH24 CDH26 CDH4 CDK12 CDK2 CDK5RAP1 CDKL3 CDKN1C CDKN2D CDSN CEBPE CENPO CENPW CEP192 CEP44 CEP76 CFB CFDP1 CH25H CHD2 CHD3 CHMP1B CHMP4A CHMP4B CHRNA3 CHRNA5 CHRNB1 CHRNB4 CHST10 CHST5 CHST6 CIB2 CIDEA CIDEB CIITA CIMIP4 CIT CLDN7 CLEC10A CLEC12A CLEC12B CLEC16A CLEC18B CLEC1A CLEC1B CLEC2A CLEC2B CLEC2D CLEC7A CLEC9A CLIC1 CLIC2 CLIP4 CLN3 CMC4 CMTM5 CNNM1 CNPY2 CNTROB COBL COL11A2 COL24A1 COL5A3 COLEC10 COMMD6 COMMD7 COQ10A COQ5 COX6A1 CPNE6 CPT1A CPVL CR1 CR1L CR2 CRABP1 CRABP2 CREB5 CRTAC1 CRYAA CRYM CS CSDE1 CSF2RB CSF3 CSNK2B CTAG1B CTAG2 CTBS CTC1 CTDNEP1 CTLA4 CTRB1 CTRB2 CTSD CTSE CTSH CTTN CUTA CUX2 CYB5D1 CYP20A1 CYP21A2 CYTH4 DACT3 DAD1 DAXX DCAF11 DCAF5 DCLRE1B DCUN1D3 DDAH1 DDAH2 DDC DDR1 DDX39B DENND2C DEPTOR DERL1 DEXI DGKA DHRS1 DHRS2 DHRS4 DHRS4L2 DHX16 DHX34 DKC1 DLG4 DLL1 DMPK DMWD DNAH2 DNAH3 DNAI3 DNAJA4 DNAJC14 DNAJC21 DNAJC27 DNASE1L1 DNASE2B DNM2 DNMT1 DNMT3A DNMT3B DOCK6 DOCK7 DOK6 DPP4 DSCC1 DTNB DUSP18 DUSP8 DVL2 DXO DYNLL1 DYNLT2 DYRK3 E2F1 ECHDC1 EDN3 EFCAB7 EFCAB8 EFNB3 EFR3B EFS EGFL8 EHMT2 EIF2D EIF2S3B EIF3C EIF3CL EIF3D EIF3G EIF3L EIF4A1 EIF5A EIF5B ELFN2 ELP5 EMC9 EMD EMID1 EMP2 ENPP2 ERBB2 ERBB3 ERBB4 ERH ERI2 ERMARD ERP29 ERVH48-1 ESYT1 ETV3 ETV3L EVX1 EWSR1 EXD2 EXOC5 EXOSC9 EXT1 F8 FA2H FADD FAM110A FAM120B FAM174B FAM216A FAM217B FAM228A FAM228B FAM3A FAM50A FAP FAS FBH1 FBXL12 FBXL20 FBXO32 FBXO39 FBXO46 FBXO47 FBXO8 FCAMR FCMR FCRL1 FCRL2 FCRL3 FCRL4 FCRL5 FDX2 FGF11 FGF19 FGF2 FGF3 FGF4 FIGNL1 FITM1 FKBP1A FKBP1B FKBPL FKRP FLNA FLOT1 FNDC4 FOSL2 FOXA3 FOXD3 FOXRED2 FSTL4 FUNDC2 FXR2 G6PD GAB3 GABARAP GABARAPL1 GABARAPL2 GABBR1 GABRR2 GAL3ST1 GALNT16 GALNT7 GALNTL6 GALR3 GAS2L1 GATC GCA GCAT GCG GCKR GCN1 GDE1 GDF11 GDF9 GDI1 GDI2 GGA1 GJA10 GJD3 GLG1 GLIS3 GLRA3 GLS2 GMPR2 GNAL GNG5 GNG8 GNL1 GOLGA7B GOT1 GP2 GPANK1 GPN1 GPN3 GPR139 GPRC5B GPS2 GPSM3 GRB10 GRB7 GREB1 GRIN2A GSDMA GSDMB GSG1L GSPT1 GTF2H4 GTF3C1 GUCY2D H1-0 HAND2 HAUS4 HCFC1 HCK HDGF HECTD4 HES7 HEY2 HIBADH HIF3A HINT3 HIPK1 HLA-A HLA-B HLA-C HLA-DMA HLA-DMB HLA-DOA HLA-DOB HLA-DPA1 HLA-DPB1 HLA-DQA1 HLA-DQA2 HLA-DQB1 HLA-DQB2 HLA-DRA HLA-DRB1 HLA-DRB5 HLA-E HLA-F HLA-G HMGB2 HNF1A HNRNPA2B1 HOGA1 HORMAD2 HOXA1 HOXA10 HOXA11 HOXA13 HOXA2 HOXA3 HOXA4 HOXA5 HOXA6 HOXA7 HOXA9 HPGD HPS1 HPSE2 HSD17B6 HSD17B8 HSPA1A HSPA1B HSPA1L HSPA4 HVCN1 HYKK ICAM1 ICAM3 ICAM4 ICAM5 ICOS IDH3A IDH3G IER3 IFIH1 IFITM10 IFT172 IFT27 IGF2 IGFBP4 IGFL1 IGFL2 IGFL3 IGFL4 IGHMBP2 IKZF1 IKZF2 IKZF3 IKZF4 IL10 IL13 IL15RA IL19 IL2 IL20 IL21 IL23A IL24 IL25 IL27 IL2RA IL2RB IL4 IL5 IL7R ILF3 IMPA2 INAFM1 INPP5J INS INS-IGF2 INSL4 INSL6 INSRR IPO4 IQCK IRAK1 IREB2 IRF1 IRF2BP1 IRF9 ISG20L2 ITGA7 ITGB3BP ITPR3 ITSN2 JAK2 JAZF1 JPH4 KANK2 KARS1 KATNIP KCNAB3 KCNH7 KCNQ1 KCTD11 KCTD17 KDM2B KDM6B KEAP1 KIF3A KIF3B KIFC1 KIRREL1 KLHL29 KLHL38 KLLN KLRB1 KLRC1 KLRC2 KLRC3 KLRC4 KLRD1 KLRF1 KLRF2 KLRG1 KLRK1 KNOP1 KPTN KRABD2 KRI1 KRT10 KRT12 KRT13 KRT14 KRT15 KRT16 KRT19 KRT20 KRT222 KRT23 KRT24 KRT25 KRT26 KRT27 KRT28 KRT31 KRT32 KRT33A KRT33B KRT34 KRT35 KRT36 KRT37 KRT38 KRT39 KRT40 KRT9 KRTAP1-1 KRTAP1-3 KRTAP1-4 KRTAP1-5 KRTAP16-1 KRTAP17-1 KRTAP2-1 KRTAP2-2 KRTAP2-3 KRTAP2-4 KRTAP29-1 KRTAP3-1 KRTAP3-2 KRTAP3-3 KRTAP4-1 KRTAP4-11 KRTAP4-12 KRTAP4-16 KRTAP4-2 KRTAP4-3 KRTAP4-4 KRTAP4-5 KRTAP4-6 KRTAP4-7 KRTAP4-8 KRTAP4-9 KRTAP5-1 KRTAP5-2 KRTAP5-3 KRTAP5-4 KRTAP5-5 KRTAP5-6 KRTAP9-1 KRTAP9-2 KRTAP9-3 KRTAP9-4 KRTAP9-6 KRTAP9-7 KRTAP9-8 KRTAP9-9 KRTCAP3 L1CAM LAGE3 LASP1 LASP1NB LAT LDAF1 LDHD LDLR LDLRAD4 LEAP2 LGALS1 LGALS2 LIF LIPA LIPF LIPJ LIPK LIPM LIPN LITAF LMBRD2 LMO7 LOC400499 LONRF2 LOXL4 LPAR3 LPIN1 LRIG2 LRP10 LRRC3C LRRC71 LSM2 LSP1 LST1 LTA LTB LTB4R LTB4R2 LTO1 LY6G5B LY6G5C LY6G6C LY6G6D LY6G6F LY6G6F-LY6G6D LYG1 LYG2 LYRM1 LYRM2 M6PR MAGI3 MAGOHB MAL2 MAP3K7 MAPKAPK2 MAPKAPK5 MAPRE1 MARVELD1 MAS1L MCCD1 MCOLN2 MCOLN3 MCTP2 MDC1 MDN1 MDP1 MECP2 MED1 MED24 MEIOSIN MEIS3 METTL25B MFNG MFSD2B MICA MICALL1 MICB MIEN1 MIMS1 MINAR1 MINPP1 MIP MLEC MLKL MMP14 MMP19 MOB2 MOG MORC2 MORF4L1 MORN4 MPDU1 MPIG6B MPP1 MPPE1 MPST MRGPRD MRGPRF MRPL21 MRPL23 MRPL24 MRPL33 MRPL4 MRPL52 MRPS18B MSH5 MSI1 MSL1 MTCP1 MTFP1 MTHFS MTMR3 MUC21 MUC22 MUC5AC MUC5B MUCL3 MX1 MYEOV MYH10 MYH6 MYH7 MYH9 MYL2 MYL6 MYL6B MYPOP NAA10 NAA25 NAA30 NAA38 NABP2 NACA NADK2 NANOS2 NAP1L4 NAPA NBEAL1 NCF4 NCOA1 NCOA7 NCR3 NDEL1 NDUFV3 NECAB3 NEDD8 NEDD8-MDP1 NEFH NELFE NET1 NEU1 NEURL4 NEUROD2 NEUROD4 NF2 NFATC2IP NFATC4 NFE2L3 NFKBIL1 NGDN NIPBL NIPSNAP1 NKX2-3 NLGN2 NMS NOL4L NOP9 NOTCH4 NOVA2 NPAS1 NPAS2 NPIPB11 NPIPB12 NPIPB15 NPIPB2 NPIPB6 NPIPB7 NPIPB8 NPIPB9 NR1D1 NRAS NRBP1 NRL NRM NSFL1C NTAQ1 NTRK1 NTSR2 NUBP1 NUDT6 NUPR1 NUTM2D OAS1 OAS2 OAS3 OASL ODF4 OLFM2 OLFML3 OLR1 OPN1LW OPN1MW2 OR10A7 OR10K1 OR10K2 OR10P1 OR10R2 OR10T2 OR10Z1 OR11A1 OR12D3 OR14J1 OR2AP1 OR2H1 OR2H2 OR2J2 OR2J3 OR5V1 OR6C1 OR6C2 OR6C3 OR6C4 OR6C6 OR6C65 OR6C68 OR6C70 OR6C74 OR6C75 OR6C76 OR6J1 OR6K2 OR6P1 OR6Y1 OR9K2 ORMDL2 ORMDL3 OSBP2 OSBPL5 OSM OTX2 OXA1L P2RX4 P2RX7 P2RY11 P4HA2 PA2G4 PABPN1 PAN2 PAPSS2 PARD3B PBX2 PCARE PCK2 PDCD2 PDCL3 PDE4A PDE9A PDILT PDRG1 PDXP PDYN PDZD4 PEAR1 PELI2 PER1 PES1 PFAS PFDN6 PFKFB2 PFKFB3 PFN4 PGAP3 PGLYRP1 PGM1 PHACTR3 PHC1 PHETA1 PHF1 PHF10 PHF23 PHLDA2 PHTF1 PI4K2A PI4K2B PICK1 PIGR PIN1 PKNOX1 PLA2G1B PLA2G3 PLA2G6 PLAGL2 PLB1 PLEKHD1 PLPP6 PLPPR2 PLSCR3 PLXDC1 PLXNA3 PLXNB3 PM20D1 PMEL PNMA8A PNMA8B PNMT POFUT1 POLR1H POLR2A POLR2F POMC POP5 POU5F1 PPAN PPAN-P2RY11 PPFIA1 PPP1CB PPP1CC PPP1R10 PPP1R11 PPP1R18 PPP1R1B PPP1R3D PPP1R3E PPP2CA PPP5C PPT2 PPTC7 PRCC PRDM15 PRELID3A PRIM1 PRKAB1 PRKACB PRKCQ PRKD2 PRLR PRM1 PRM2 PRM3 PRMT5 PRR3 PRRC2A PRRT1 PSMA4 PSMB1 PSMB11 PSMB5 PSMB8 PSMB9 PSMD14 PSMD3 PSMD7 PSME1 PSME2 PSMF1 PSMG2 PSORS1C1 PSORS1C2 PTEN PTGES3 PTGIR PTPN11 PTPN2 PTPN22 PTRHD1 PVALB PXMP4 PXN PYM1 PYROXD2 PZP QTRT1 R3HCC1L RAB29 RAB35 RAB39B RAB3D RAB5B RABEP2 RABGGTA RAC2 RAD1 RAD21L1 RAD50 RAD51B RAD9B RANBP3L RANGRF RAPGEFL1 RAPH1 RARA RASGRF1 RASGRP1 RASL10A RAVER1 RBKS RBM17 RBM23 RBMS2 RBPJ RCL1 RDH16 RDH5 RDH8 REC8 REM2 RENBP REV1 REXO5 RFPL1 RFWD3 RFX3 RGL2 RGMA RHBDD3 RIMKLB RING1 RIPK3 RIPK4 RMI2 RNASEK RNF10 RNF146 RNF185 RNF212B RNF215 RNF222 RNF31 RNF34 RNF39 RNF41 RNF5 RNLS RNMT ROR1 RPF1 RPH3A RPL10 RPL19 RPL26 RPL31 RPL41 RPL6 RPLP0 RPP21 RPS18 RPS26 RRAGD RSBN1 RSL1D1 RSPH1 RSPH6A RSPO3 RSPO4 RTTN RUMY1 RXRB S1PR2 S1PR5 SACK1A SAE1 SAMD12 SAMD13 SAP30 SAPCD1 SARNP SAT2 SBK1 SCRG1 SCRT2 SDCBP2 SDR9C7 SEC14L2 SEC14L3 SEC14L4 SEC14L6 SEH1L SEL1L3 SELENOM SENP3 SEPSECS SEPTIN8 SF3A1 SF3B6 SFMBT2 SFRP5 SFTA2 SGF29 SH2B1 SH2B3 SH2D2A SH2D7 SH3BP1 SHANK2 SHBG SHFL SHROOM1 SIK1 SIRPA SIRPB1 SIRPB2 SIRPD SIRPG SIRT4 SIX5 SKAP2 SKIC2 SKIC8 SKP1 SKP2 SLC10A1 SLC10A3 SLC16A1 SLC16A11 SLC16A13 SLC16A8 SLC1A1 SLC1A3 SLC1A5 SLC22A17 SLC22A4 SLC22A5 SLC25A35 SLC26A9 SLC2A4 SLC34A2 SLC35E4 SLC35F4 SLC35G6 SLC37A1 SLC39A5 SLC39A7 SLC39A9 SLC41A1 SLC44A2 SLC44A4 SLC4A10 SLC4A1AP SLC52A3 SLC67A1 SLC7A7 SLC7A8 SLC8A2 SLX1B SMARCA4 SMARCC2 SMARCE1 SMIM20 SMIM43 SMIM9 SMTN SNN SNPH SNRPB SNTA1 SNX10 SNX29 SOCS1 SOCS6 SOWAHA SOX10 SOX15 SPAG16 SPATA31H1 SPATA6L SPC24 SPDYA SPEF2 SPEM1 SPEM2 SPIRE1 SPMIP7 SPNS1 SPPL3 SPRED1 SPRY1 SPRYD4 SPTA1 SRPK3 SRSF5 SRSF9 SSR4 SSX2IP ST20-MTHFS STAC2 STAMBPL1 STARD3 STAT2 STIM2 STK35 STRN4 STYK1 SULT1A1 SULT1A2 SULT1A4 SUN5 SUOX SUPT7L SUSD6 SYCP2 SYDE2 SYMPK SYNGAP1 SYT6 SYT8 TAC3 TAF2 TAFAZZIN TAP1 TAP2 TAPBP TASOR2 TAX1BP1 TBC1D10A TBC1D19 TBC1D2B TBC1D31 TBC1D4 TBC1D8 TBP TBR1 TCAP TCF19 TCF7 TCN2 TCTN1 TEKT1 TEKT5 TERF2IP TFF1 TFF2 TFF3 TGM1 TGM3 TGM6 TH THBS2 THOC5 THRA THTPA THUMPD1 TIMELESS TIMM29 TINF2 TKTL1 TM9SF1 TM9SF4 TMC2 TMC5 TMCO5A TMED1 TMED3 TMEM102 TMEM107 TMEM116 TMEM160 TMEM170A TMEM187 TMEM205 TMEM231 TMEM233 TMEM256 TMEM260 TMEM52B TMEM74B TMEM88 TMEM95 TMLHE TMPRSS2 TMPRSS3 TMPRSS6 TMT1B TNF TNFRSF11B TNFRSF17 TNFSF12 TNFSF12-TNFSF13 TNFSF13 TNK1 TNNI2 TNNT3 TNP2 TNS4 TNXB TOGARAM2 TOLLIP TOP2A TP53 TP53I3 TPCN2 TRAFD1 TRAPPC1 TRIAP1 TRIB2 TRIM10 TRIM15 TRIM26 TRIM31 TRIM33 TRIM39 TRIM39-RPP21 TRIM40 TRIOBP TRMT11 TRMT61B TRPC3 TRPM5 TSBP1 TSLIG3B TSPAN16 TSPAN32 TSSC4 TSSK4 TST TTLL7 TTLL9 TUBAL3 TUBB TUBB6 TUFM TVP23A TXN2 TXNDC11 TXNDC9 TYK2 U2AF1 UBASH3A UBD UBE2J1 UBE2U UBL4A UBL5 UBTD1 UBXN2A UCHL3 UCN3 UGT3A1 UGT3A2 UMOD UMODL1 UNC119B UQCR10 UQCRQ VAMP2 VARS1 VARS2 VBP1 VDAC1 VPS29 VPS35L VPS52 VWA7 WDCP WDR12 WDR27 WDR4 WDR43 WDR46 WDR59 WHR1 WIPF2 WRAP53 XAF1 XKR7 XPO6 YBX2 YBX3 YIPF2 YOD1 ZBTB12 ZBTB21 ZBTB22 ZBTB39 ZBTB4 ZBTB9 ZC3H10 ZC3H4 ZC3H7A ZCCHC10 ZCCHC4 ZFHX2 ZFP1 ZFP36L1 ZFP57 ZFYVE26 ZFYVE27 ZGLP1 ZHX1 ZHX1-C8orf76 ZHX2 ZMAT5 ZNF121 ZNF177 ZNF266 ZNF341 ZNF343 ZNF426 ZNF512 ZNF541 ZNF560 ZNF561 ZNF562 ZNF846 ZNHIT6 ZNRF1 ZP2 ZPBP ZPBP2
Column: supp_gr.212720.116_Supplemental_Table_S12.xlsx-T1D_Genes-Unnamed_0
Caption: Supplemental Material

Paper: PMC5287227 (part 4 of 6)
